Paper: PMC9434538
Gene lists read by software from the paper's tables and supplementary files (Rummagene). Names were converted to human gene symbols, whatever the organism studied; row order is not kept.

Column: 41392_2022_Article_1145.nxml--JMJD_protein
Caption: promoting effects of JMJD family proteins in different cancer types are summarized in Table **1**  The inhibiting and promoting activities of JMJD family proteins in cancerJMJD1AJMJD1BJMJD1CJMJD2AJMJD2BJMJD2CJMJD2DJMJD3JMJD4JMJD5JMJD6JMJD7JMJD8JMJD10JARID1AJARID1BJARID1CJARID1DJARID2UTXUTY
Genes (20): JMJD4, UTY, KDM3B, JARID2, KDM8, KDM5D, KDM5C, JMJD1C, JMJD7, KDM6A, JMJD8, KDM4D, KDM4A, RIOX2, JMJD6, KDM3A, KDM4C, KDM5B, KDM6B, KDM4B
